Gene lists read by software from the paper's tables and supplementary files (Rummagene). Names were converted to human gene symbols, whatever the organism studied; row order is not kept.

Genes (17): IL5, CCL4, CXCL10, CCL3, IL6, IL7, IL17A, CCL5, CXCL8, IL13, CCL2, VEGFA, IL10, IL4, CSF3, CCL11, IL9
Column: v1.xml-Table_II-Cytokine

Paper: PMC9350826
